Gene lists read by software from the paper's tables and supplementary files (Rummagene). Names were converted to human gene symbols, whatever the organism studied; row order is not kept.

Genes (89): ABHD14A-ACY1, AMH, ANGPTL4, APLN, ARK2C, ATP4A, B3GALT9, BEND5, BHLHE41, C2CD4D, C5orf46, CA12, CALHM5, CD96, CIITA, CIMIP2B, CNPY3-GNMT, CNTNAP5, COXFA4L2, CTRL, CYP46A1, DHRS2, DPYSL4, DYNLT2, EFHB, ERICH2, ERV3-1-ZNF117, F8A2, FAM53B, FGF13, FPGT, FSBP, GOLGA8M, GOLGA8O, H2AC7, HBB, HILPDA, IFI27, KCNC3, LNP1, LOC110384692, MYH2, NDRG1, NEFM, NIM1K, NOG, NOXO1, NUTM2B, OPN1SW, OR52B2, P2RY12, PALM3, PARP2, PDK4, PFKFB4, PHKG2, POU4F1, PPFIA4, PTCD1, PTGIR, PXT1, PYCR3, RAPGEF4, RBM14-RBM4, RCOR2, RILP, RSPH10B2, RSPH4A, SCG3, SCUBE3, SGK3, SHOC1, SIAE, SLAMF8, SLC9A3, SLCO2B1, SMTNL1, SPRY1, SRRM5, STC1, TBXA2R, TCAF2, TPBGL, TULP2, UPP2, WNT8B, YOD1, ZNF608, ZP1
Column: 12957_2020_1896_MOESM2_ESM.xlsx-down-Gene_Symbol
Caption: To further clarify the mechanism involved in the LAIR-**1**  Supplementary Table 1. The RNA-seq analysis details

Paper: PMC7345510
